Gene lists read by software from the paper's tables and supplementary files (Rummagene). Names were converted to human gene symbols, whatever the organism studied; row order is not kept.

Genes (21): EXT2, APOA4, ADAM33, MYBPC3, EDA2R, C3, OCA2, CLPTM1L, PRSS16, PTPRS, FCGR3A, M6PR, LOXL1, GLT8D1, SMOC2, IL2RA, CSMD1, LPL, GLDC, TNFRSF1B, IL7R
Column: DataSheet1.xlsx-Table_S7_CommonVariants_SNPedia-Unnamed_1
Caption: Click here for additional data file

Genes (916): KRT15, C19orf81, ATM, CCN2, CFAP44, CKAP2, TNRC18, GUCY2C, CRYBG1, OR8S1, A2ML1, CGNL1, ABCC6, CNGB3, SON, PIN4, ZNF681, VWF, ITGAV, CDCP1, SORCS2, SLC18A3, FAM180B, ZNF155, MYLK, ATAD2B, ZBTB40, WHRN, CCDC88B, F13B, TMPRSS4, DBX2, DNAI4, MORC1, HOXA7, PKD2L2, MEAK7, MIA3, MYH7B, MCM4, IMPACT, SYNE4, OR10V1, CAP1, USF3, GZMM, NWD1, CUX2, CR2, DNAH9, GPR19, SLC9B1, RMDN2, GRIP1, MOCOS, NGEF, NUTM1, ABHD1, CRELD1, CFAP299, COL17A1, PCDHGA1, CD5, PPP1R15B, PPFIBP2, NLRC5, TNFRSF10A, TRAF3IP3, PHIP, NETO1, CLCN1, KIAA0586, NUP153, SLC15A5, ZNF318, MROH7, ZNF668, MPHOSPH6, HTATIP2, DTHD1, ADH4, OR5T2, ABCA12, LAMA3, ADGRG6, DKK3, GSTZ1, MPP2, IL17RC, UBC, ZNF33B, EPCIP, SMC1B, DMKN, METTL25, ATP7A, LMNTD2, SRP14, EML4, WDR55, GUCY2F, LYPLAL1, ZFP62, C10orf71, MEGF11, KDM3B, SLC41A3, STX2, WDSUB1, PPP4R3B, CATSPERH, ANO9, DENND2A, TEK, ECE2, PPEF2, TF, SIRPB2, TMEM176A, FAM240A, CD180, SAA2, MTF2, DBN1, OR5D14, S100A7, EEPD1, KLHL5, MTNAP1, COQ4, CCDC107, GMPPB, ZFYVE19, BRCA2, FAT4, USE1, RAPGEF3, DNAI7, MASP2, PLA2G4A, XG, LTBP1, FPR1, PPFIA4, CCDC7, DCC, MYG1, MBD3L1, PATL2, NMUR2, CLCN3, MYO3B, NECTIN1, OR10Q1, NID2, CUBN, CNST, FXYD5, MRGPRX4, PPM1J, LIPI, CD27, SYNE1, SHF, IYD, TRMT5, TIAM2, C5orf34, ANKRD24, OR52L1, ECHDC3, ABCG8, CDH13, NLRP11, HECTD1, PKHD1, SENP8, ALDH1B1, AKAP8L, ZNF529, NRP1, COL6A5, PIGP, PRRC2B, RNF149, ABCA13, OR5D13, NLRP14, KRT13, C8B, MTUS1, SYNE2, BBS2, C1orf167, SVIL, NAT10, MFHAS1, ZNF365, AHNAK, KIAA1614, OR2B11, COL3A1, DCHS2, TCF4, CYP8B1, DYNC2I1, PRMT3, ENPP2, XRCC1, ADAM15, A1BG, TRIM36, TIMD4, DLK1, CACHD1, OR4L1, SMC5, TAS2R31, SFSWAP, TTC21B, TMEM81, EXPH5, CENPC, TBXAS1, CLEC1B, CCDC154, SHISA9, ZNF404, GSTA5, R3HCC1L, TECTA, ITGB3BP, OR14I1, SOHLH1, HIVEP3, DNAH1, ZSCAN2, FREM2, HEPHL1, CR1, GPRIN1, UGT8, ZBED11, COL4A3, PCK2, SFI1, KICS2, ZNF607, CYP2A6, RP1L1, KIAA2012, RTTN, AMOTL2, EHBP1L1, IQGAP3, RIT1, PRRT3, EIF2AK4, ITPRID1, LRRC8C, MYCL, SLC30A9, ADH6, CD163L1, MGAM2, OR6C4, FN1, FBLN1, ZNF221, APOBR, GOLGA1, ADGRV1, CCNA2, MFN1, SLCO2B1, OR1Q1, GLYAT, CEP126, TAS2R10, QSER1, NISCH, C1orf105, TAS2R42, PRAMEF1, F5, PIK3R2, CEP295, MRPL39, EVC, PLIN4, KLK4, EIF4G1, HOXB7, CFAP91, UPK3B, PEAR1, SMR3A, KLHDC7A, OR2T11, EFCAB6, GARIN5B, ATP2C2, PCDHGB3, FBXO47, GPR156, SLC12A1, CLIP2, AKAP3, RHOD, HFM1, WDR87, VNN2, PARP3, PATJ, ZMAT1, THAP9, PLXND1, EFCAB5, ERICH3, OR10J1, FRAS1, TNFRSF17, SEC14L1, POLR2E, ZBTB8A, OR4X1, CFAP99, AKR1B10, TBC1D32, PDE11A, SPOUT1, HEMK2, OR2C3, FREM3, PGLYRP4, WDR91, PRAMEF12, DPF3, RNF175, PAN2, OR4C13, FARSB, NEB, AARS2, PSME2, WDFY4, OR6C65, TPTE2, SIGIRR, KLK5, DNAAF3, RUSC2, KIAA0319, SETD7, RNF40, DUSP5, HSP90AA1, STAB1, NUP205, F2RL1, CHL1, FBN1, ENPEP, OR4C16, ACIN1, EPHA1, HOXA4, BIRC5, NR1D2, GLYR1, OR14A16, CFAP107, FAM184B, FAM167A, MTMR7, COG3, TRMT9B, AIRIM, TSHB, CFHR4, C1orf116, EEF2K, MAGEC3, MALRD1, NLRP5, OR8H2, PDPN, CCDC178, SYDE2, FBXL13, OPTN, IREB2, LIPC, ZCCHC4, DOCK1, APOB, LCP1, INTS2, C2orf80, MAST2, OR2L8, HSD17B11, HELZ, BRWD3, TCIM, FAM81B, NSUN7, NAALADL2, TRPV6, HEPH, CILP, GDPGP1, TMEM225, UTP20, ZNF469, DNPEP, CUL7, SOWAHA, MTUS2, MUC4, LY96, ABCA6, METTL2B, RB1CC1, DPP10, SLC12A8, MUC17, HSF5, DYNC2I2, ARMC9, PZP, TRMT13, IRAG1, WDR25, UNC13A, SLIT3, C8orf74, CELA2B, TAB3, ASXL1, FAT1, RWDD3, C11orf68, AGA, CDH5, DTL, GALR1, PAGE3, ARHGAP29, SUSD5, REP15, CCDC198, TAF1B, CEP131, TKFC, SSC5D, VBP1, FAM149A, MCC, KMT5B, CATSPERT, C8G, FBP1, MPP4, ARMCX4, SLCO3A1, UNC13C, CTSW, FAM91A1, XIRP1, CHD1L, DUOXA2, SPMIP2, PROP1, ASPM, CLASRP, TLR6, METTL22, MPP7, MCPH1, OR8H3, ADARB1, ZG16, TMPRSS11B, KANK4, EXD1, FAM186A, SLC5A3, OR1N2, CALCRL, OTOP3, PPFIBP1, AMH, GPR148, LRTM3, TNC, MCF2L2, BANK1, WDR76, ALG10B, TC2N, CYP20A1, LRP4, DBT, PVR, AKAP9, PIM3, FAT2, RGS3, ASNSD1, OR2D2, OR5B12, FBN3, NT5DC4, ASXL3, ZNF133, OR7C1, PRG3, PRX, AFF3, C3orf52, TRPM1, ZNF518B, APBB2, MS4A13, PIKFYVE, SHOC1, BMP3, PER3, ANKRD26, BTBD8, LIN37, CD48, OR5W2, ADAMTS10, PHRF1, OR11L1, MAP7D3, NEMF, HEXA, TMCC1, OR9G4, UGT2A1, ANKRD6, TBC1D17, GPAM, FOCAD, IFNK, SALL1, DSTYK, LILRB2, NRP2, ATP11C, PCNX3, TNFSF14, ZNF143, ZFP41, LCA5, PDLIM5, KLRD1, KRT10, MLH3, CDCP2, MMS19, TMEM182, FYCO1, CPA3, ALK, ENTPD6, DSG3, ALS2, SYT11, OR1L6, CSNK2A3, CCDC66, BOD1L1, PNPLA7, MSX2, C10orf120, AP1B1, DOK3, SLC35G6, PRC1, ABI3, ITIH2, AAK1, SPRYD4, ZNF519, SLC10A2, RPS6KA2, FNIP1, PSMG4, SPTA1, KHNYN, SORL1, NBEAL1, SNX19, MYO5A, WASHC4, ACY3, GZMA, CCDC157, NAV3, PRG2, NADSYN1, NES, USP37, TRIM51, MINDY1, SCN4A, SDR39U1, CRAT, EXO1, LRRK2, ATP8B1, TBCK, DRC1, CFI, KAT14, HRNR, PTGDR2, DMD, METTL4, ANGPTL5, SEMA6A, CCDC148, MAGIX, ANKS1A, POLQ, PTCHD3, ZNF347, TMPRSS12, TLR5, CCDC136, ECEL1, PELO, TTC39B, PDE6B, DNAH6, CCDC170, ATRNL1, TJP2, SUMF2, TRAPPC8, ALDH3B2, TTN, KRTAP4-2, CLEC12B, CFAP69, PRR4, GCC2, ZNF665, RFX7, EVI5, ASH1L, OVCH2, HEATR5A, NUGGC, ADAM32, HPS4, OR5D18, C11orf16, PPP1R3A, NAT2, MUC16, OR1L8, OR52A1, DCP2, ESPL1, HIVEP1, SLC39A6, KLRC3, C1orf174, PPL, AKR1C4, BCL2L15, PRSS35, WDR17, TTC38, AGBL3, SLC22A24, CASP12, FRMD4B, ACP6, ARSD, UBQLNL, OR13H1, TVP23B, ACAD11, BCO2, MAGEA10, CHGB, CACNA1C, CABS1, MYOZ3, SACK1H, CCDC102B, PLXNB2, CEP55, AIP, RNF213, AVIL, C1orf141, MYEF2, PDCD1LG2, IFIT2, PINLYP, TANC1, DDC, NCAM1, CPXM2, TASOR2, LRCH1, MYOT, MYO5B, SPECC1L, BRWD1, NUDT7, GCN1, USP24, CKAP2L, DNAH7, CYP4F12, CNDP1, GPLD1, SYTL4, ZNF675, PSG11, STEAP2, SLC12A3, TCHH, PNN, ADAM28, CDK7, A2M, HTR2A, PRMT2IP, COL4A1, SLC67A1, MMRN2, ZNF440, KRTAP4-1, DIDO1, SRRD, PEX2, USP45, PCDHB6, CALHM1, JAKMIP3, PARP4, MGAM, LSS, MYO18B, C8orf48, BANF2, SBK2, RYR3, PPP1R1A, EXD3, CHAT, ABCA9, OR2Y1, PCSK9, MYBPHL, VWA3B, LAMA4, NEIL3, NEFM, MMP27, SDHD, KIF3C, ABCC2, DOCK5, TNFRSF10B, MRGPRX3, TACC2, KDM4B, CELA3A, SULT1A2, IFT88, LYAR, HKDC1, APOL3, MDN1, ASAH1, DSG4, EPN2, HADH, WDR62, METTL25B, C4orf36, GRB7, SPTBN5, C14orf39, HSPG2, MARK3, C7orf57, TRNT1, SCN10A, TPD52L3, SLC11A2, PCLO, LUZP1, FGFR4, TAF7L, GPRIN2, STK11IP, BTLA, CLCN6, FUT3, ANO10, PDE1C, UMODL1, DDX60L, MIPEP, SH3BGR, DTD1, TRIM42, CFAP221, WDR72, SLFN11, ZSCAN20, EFEMP2, IL20RA, BCORL1, PPHLN1, C18orf63, ZNF138, RIF1, DNTT, PRIMPOL, SHPK, OR5F1, PTPRN2, ADAMTS19, CIITA, IQCH, ANKAR, MAF1, ASB16, NUDT22, SH3RF2, CHEK1, ZNF214, ADAR, IQGAP2, CTRB2, GEN1, OR1N1, CLHC1, PAGE2, RAB11FIP1, TIPIN, CERS3, IGFN1, NOX4, ZBED4, KPNA1, ZBP1, CDC20B, CRYBB3, EDA2R, FAM114A2, CENPN, SORBS1, OR1B1, ETFDH, SLC26A2, TTC4, ZNF623, KATNIP, BIRC6, NAV2, LGALS16, MAP3K4, TMPRSS7, TAS2R8, RGS16, HDLBP, SCUBE2, APOL2, KLRC1, PYY, HCLS1, GLB1, GC, GALC, LRP1, EBLN1, KCNJ5, PCNT, GTSE1, TRDN, RNASEL, SLC25A52, CROCC, COQ3, PNLIPRP3, CLCA1, CELSR1, NAPEPLD, OR52W1, SLC25A45, PDCD4, ARAP2, USP2, WNK1, CNPPD1, ARHGEF10L, THEM5, PTPN22, BRD8, MYOM3, CALCA, SYCE1L, PRAP1
Column: DataSheet1.xlsx-Table_S10_nsSNP_non-ref_com-Unnamed_6
Caption: Click here for additional data file

Genes (906): TMPRSS11B, DNTT, OR14A16, SON, BRD8, DMKN, OR13H1, TRPM1, BMP3, METTL25B, TNFSF14, FBLN1, STAB1, NUP153, PDPN, ZNF529, PZP, CCDC102B, ECHDC3, ZBTB40, COL3A1, CHAT, ITIH2, KIAA1614, MAST2, C1orf167, NETO1, PPHLN1, GPRIN1, DOCK1, SSC5D, ADAR, ARMC9, NAV3, GDPGP1, MROH7, HEMK2, IFNK, SORBS1, USP37, SORCS2, ITPRID1, COL6A5, DDC, RAB11FIP1, OR10Q1, GLYAT, CELA2B, HSD17B11, DSG3, WDR76, HPS4, TNFRSF10A, ALDH1B1, PLIN4, ASAH1, PLA2G4A, SHOC1, SMR3A, UGT8, CELSR1, BIRC6, CUL7, PELO, MYEF2, PTCHD3, DBN1, RHOD, ABI3, RNF213, ADAMTS19, TAB3, SACK1H, SMC5, CAP1, PRIMPOL, EHBP1L1, NLRP14, TVP23B, NEFM, TMEM176A, DNAH1, ZG16, ARSD, SLC15A5, KLRC1, CLCA1, KIAA0319, PIM3, LGALS16, OR5B12, GZMA, ALDH3B2, SYNE2, ITGAV, CGNL1, BANF2, CCDC170, ABCA12, PDLIM5, RB1CC1, OR5D18, SLC26A2, SYNE1, LIPC, MDN1, OR11L1, GOLGA1, NT5DC4, HKDC1, PCNX3, PPFIBP1, DNAH6, ENTPD6, TRIM36, SPTBN5, TMEM225, C8orf74, MYO18B, IQGAP3, AKAP8L, SALL1, KRT10, TMPRSS7, DCHS2, EBLN1, CLCN6, GALC, AHNAK, PKD2L2, NECTIN1, CASP12, SEMA6A, ZFYVE19, OVCH2, TTC21B, HTATIP2, WDR17, TCIM, ARHGEF10L, METTL4, IL17RC, SUMF2, DMD, C10orf71, MRPL39, IMPACT, BCL2L15, FAT2, FBP1, SYT11, FAT4, TAS2R42, TSHB, APBB2, CDCP2, SOHLH1, ATM, PINLYP, TMEM182, MYOZ3, MEGF11, FAM186A, SLC9B1, MINDY1, GMPPB, NES, OR2Y1, WDR91, NRP1, TAS2R10, CFAP91, TNFRSF17, ZNF519, BIRC5, OTOP3, F2RL1, UPK3B, PTGDR2, CHD1L, MLH3, GLB1, C10orf120, ADAM15, TTC39B, XG, PAGE3, CCN2, CSNK2A3, DENND2A, CHGB, CLCN1, HTR2A, FAM180B, PDE11A, DTHD1, CYP4F12, CD163L1, EEPD1, CTSW, CDH5, EFCAB5, TMCC1, C5orf34, CENPN, TBC1D17, RGS16, LYPLAL1, HDLBP, SLIT3, TASOR2, DYNC2I2, TRAF3IP3, KMT5B, ASPM, FAM91A1, IFIT2, MTMR7, ZNF668, SIGIRR, SLCO3A1, NR1D2, UTP20, TRIM42, CCDC198, OR52A1, OR1N1, NAT10, TRMT9B, AFF3, PNPLA7, CNDP1, ASXL3, TTN, ADARB1, KICS2, IGFN1, EXD3, CIITA, OR8S1, ACAD11, OR5D13, PARP4, MPP2, CUBN, CPXM2, FBXO47, KLRC3, DRC1, C19orf81, PRAP1, MAP7D3, EFEMP2, ABCA6, SUSD5, APOL3, DLK1, PSG11, COL17A1, LCP1, GLYR1, GUCY2F, CLCN3, ESPL1, PCSK9, FAM114A2, CEP126, ADAM32, MUC16, KRTAP4-1, ASH1L, DSG4, R3HCC1L, ABHD1, CALCRL, MYO5A, VWA3B, OR4X1, KRT15, WDR55, MUC17, MBD3L1, MASP2, PRMT3, TRIM51, PIKFYVE, NAALADL2, CDH13, SYDE2, EPHA1, IREB2, STX2, RNF175, TRMT13, OR7C1, NRP2, ANKRD6, CNST, A2ML1, ADAM28, FRMD4B, DOK3, C1orf141, CACHD1, SRRD, ZSCAN2, CHEK1, SLC35G6, FNIP1, MYOT, C1orf174, ZBP1, SLFN11, UNC13C, MAP3K4, HFM1, TIMD4, SLC25A45, GPR19, RIT1, CRAT, KRT13, AMH, MRGPRX3, ZFP62, PCNT, MYCL, UBC, PROP1, ATRNL1, RNF149, APOL2, OR5T2, ANO10, HOXA4, PARP3, AARS2, MCC, SVIL, ACP6, COL4A1, HSF5, ASNSD1, MFHAS1, LAMA3, OR14I1, STK11IP, OR2D2, TAF7L, PDE1C, PER3, SH3BGR, SRP14, EPCIP, ABCG8, COL4A3, APOBR, DPP10, SHISA9, AAK1, BANK1, CDK7, C3orf52, TRPV6, PCDHGA1, OR4L1, HCLS1, TCF4, TPD52L3, PVR, HELZ, KDM4B, SDHD, PDE6B, SFI1, CDCP1, MAGIX, MYBPHL, FXYD5, GZMM, CLEC12B, EEF2K, TTC38, TNFRSF10B, DNAH7, ZNF143, ZNF675, MOCOS, C18orf63, TF, FREM3, FAM167A, OR1B1, ZSCAN20, TIPIN, PCK2, CR2, RGS3, NEB, PPP1R1A, AKR1C4, NWD1, SBK2, CELA3A, DNAH9, COQ4, OR9G4, ECEL1, NID2, TNC, USP2, SYCE1L, MYG1, GRB7, A2M, RFX7, RP1L1, WDR62, ZNF214, PIN4, ADGRV1, TPTE2, LIN37, PYY, NUDT22, TMPRSS4, SLC18A3, CKAP2, OR52W1, CD48, MTF2, SCN4A, CALHM1, MAGEA10, C8orf48, PHIP, SLC11A2, NUP205, CCDC154, DBX2, PPL, SMC1B, FAM81B, NISCH, USP24, OR2T11, KIF3C, ATP8B1, JAKMIP3, MTNAP1, DTL, BTBD8, PPEF2, ATAD2B, HEPH, POLQ, SLC22A24, ZNF138, C1orf105, OR9G9, PTPN22, PLXND1, UGT2A1, OR5F1, DDX60L, CCDC66, RYR3, PSMG4, IL20RA, GALR1, KLHDC7A, LCA5, BRWD3, ZMAT1, CD5, EPN2, DPF3, LILRB2, LUZP1, CCDC148, SEC14L1, C2orf80, ZNF665, CD180, OR4C16, KATNIP, ASB16, PPP1R15B, CUX2, BCO2, CDC20B, DKK3, MAF1, MTUS2, GC, FPR1, PRG2, ARAP2, PAN2, TNRC18, IYD, OR1L8, ERICH3, CCDC7, CERS3, C1orf116, KLHL5, OR1N2, TAS2R31, PCDHB6, PRMT2IP, PPP1R3A, OR2C3, CFAP44, NCAM1, GPRIN2, LY96, PGLYRP4, C4orf36, DNAI4, CCDC136, RMDN2, ADGRG6, CABS1, ABCA9, LRRC8C, DTD1, HEATR5A, SLC30A9, TJP2, NADSYN1, WDSUB1, SLC10A2, INTS2, NEIL3, PHRF1, GTSE1, NUGGC, PLXNB2, FAM184B, ZNF221, A1BG, LIPI, ZNF318, CNGB3, STEAP2, KIAA0586, MPP4, TLR5, DNPEP, SPECC1L, ITGB3BP, ANO9, ATP11C, CFHR4, DSTYK, DNAI7, ANKAR, REP15, SULT1A2, MIPEP, MYOM3, PEAR1, HRNR, SAA2, MYLK, CCDC178, FBN1, ZNF155, MMS19, RAPGEF3, RPS6KA2, TIAM2, TLR6, CENPC, F13B, GPR156, GARIN5B, AKR1B10, CHL1, MAGEC3, CFI, USP45, PRR4, OR6C4, AP1B1, TRAPPC8, KLRD1, MCM4, ZNF347, MPP7, PRSS35, SPMIP2, ZNF133, SNX19, PDCD1LG2, C7orf57, OR5D14, OR10J1, NUDT7, CTRB2, SLC39A6, SLC12A3, LRP4, AGBL3, PSME2, SYNE4, F5, KDM3B, HOXA7, HEXA, KLK4, PTPRN2, KLK5, GRIP1, CACNA1C, SPTA1, TMPRSS12, GEN1, CLEC1B, ECE2, ANKRD24, FAM149A, PATL2, AVIL, CROCC, ZNF404, EXD1, SPRYD4, ENPEP, NAV2, ANKRD26, ZCCHC4, DNAAF3, GPLD1, SLC41A3, CRYBB3, MMP27, LRP1, HADH, CFAP69, IQGAP2, FUT3, ZNF681, ZNF440, CATSPERT, OR10V1, SIRPB2, IQCH, ADH4, VWF, LMNTD2, HIVEP1, SLC67A1, CYP2A6, MIA3, DYNC2I1, MYO5B, PPFIA4, FGFR4, TANC1, GSTZ1, ABCA13, MCF2L2, ANKS1A, ZNF469, DCP2, NLRP5, CCDC107, IFT88, USF3, ZBED4, TRDN, PRC1, NBEAL1, PAGE2, MARK3, HOXB7, BCORL1, WASHC4, CALCA, MYO3B, PCDHGB3, ADAMTS10, WDFY4, PPP4R3B, ALK, LSS, TCHH, CCDC88B, XIRP1, TRMT5, KRTAP4-2, THAP9, ZNF365, CFAP107, SFSWAP, PNN, CNPPD1, CFAP221, EFCAB6, CCNA2, EXPH5, C11orf68, DUOXA2, PEX2, THEM5, OR6C65, MS4A13, ADH6, C8G, FBN3, SLC12A1, NSUN7, TRNT1, MUC4, OR4C13, OR5W2, ACIN1, GCN1, WDR25, GPR148, TBC1D32, CLHC1, ALS2, PIK3R2, MRGPRX4, ASXL1, AIP, CKAP2L, FARSB, MYH7B, WDR72, BOD1L1, HEPHL1, TACC2, FOCAD, PPFIBP2, COQ3, ALG10B, AKAP9, NGEF, TTC4, BRWD1, PCLO, MMRN2, TBXAS1, SORL1, ANGPTL5, CRELD1, LAMA4, NAPEPLD, BRCA2, SHPK, MCPH1, PRRT3, RNASEL, C11orf16, GCC2, WHRN, S100A7, MPHOSPH6, ZNF623, CD27, SLC25A52, OR1Q1, SCUBE2, PPM1J, OR8H3, OR1L6, OR2B11, MTUS1, METTL22, METTL2B, PRAMEF12, EDA2R, SPOUT1, PNLIPRP3, GPAM, CYP20A1, TECTA, HIVEP3, ZNF607, VBP1, WNK1, KPNA1, ABCC6, NLRC5, WDR87, PKHD1, HECTD1, CR1, QSER1, EVI5, C8B, EIF2AK4, KHNYN, LRRK2, CEP295, HSPG2, TEK, MORC1, SLC5A3, METTL25, NUCB2, PRG3, GUCY2C, PRX, CPA3, ETFDH, PIGP, CFAP299, ZNF33B, CILP, RUSC2, DUSP5, UNC13A, RNF40, KANK4, SLC12A8, LTBP1, ABCC2, UBQLNL, CEP55, SHF, OPTN, MSX2, OR52L1, POLR2E, TKFC, OR8H2, FREM2, XRCC1, ZBTB8A, SDR39U1, MEAK7, EIF4G1, ZBED11, FYCO1, SIK1, PATJ, MGAM, SCN10A, BBS2, TAF1B, EML4, SLCO2B1, BTLA, CLIP2, ZNF518B, LRCH1, MFN1, SOWAHA, TMEM81, AGA, FN1, DIDO1, TBCK, PRAMEF1, AKAP3, PDCD4, FRAS1, PRRC2B, DBT, NUTM1, TAS2R8, ATP2C2, APOB, EXO1, SH3RF2, NLRP11, SYTL4, OR2L8, COG3, NAT2, IRAG1, FAT1, SENP8, RIF1, NEMF, CLASRP, GSTA5, USE1, EVC, ATP7A, ARHGAP29, KCNJ5, VNN2, FBXL13, UMODL1, AMOTL2, CCDC157, ZFP41, NOX4, C14orf39, TC2N, LYAR, NMUR2, ACY3, ARMCX4, LRTM3, HSP90AA1, RTTN, DCC, ENPP2, CYP8B1
Column: DataSheet1.xlsx-Table_S10_nsSNP_non-ref_com-Unnamed_9
Caption: Click here for additional data file

Genes (890): STAB1, TNFRSF17, TANC1, BRD8, FRAS1, A2ML1, OR9G4, TBC1D17, BCORL1, PAGE2, ANGPTL5, NECTIN1, FXYD5, TNC, LIN37, DNAH1, DBN1, LRP4, FAM114A2, AKAP3, CCN2, ENPP2, USF3, DNAI7, OR9G1, AKR1C4, NGEF, NAV2, PER3, CROCC, SLC15A5, DOCK5, PELO, FGFR4, ZNF214, CABS1, MTNAP1, GARIN5B, CIITA, RNASEL, OR1L8, SAA2, VWA3B, DTD1, CYP20A1, AHNAK, PPL, MYCL, TF, COQ4, C1orf116, CD180, PDPN, NAPEPLD, LRTM3, MCC, HEPH, SYNE2, AP1B1, CENPN, SON, C18orf63, NEB, RP1L1, XRCC1, SLC39A6, S100A7, PPEF2, TRNT1, KLK5, GPR148, CHGB, ADAMTS10, NCAM1, ZNF518B, C3orf52, NUDT7, GCN1, PCDHB6, ADAR, GRB7, PEX2, THAP9, RGS3, HOXB7, NRP2, OR1N2, GDPGP1, TTC38, FBLN1, CUX2, UBQLNL, OR5W2, BRWD3, OR1N1, EPCIP, CATSPERT, ALK, CTRB2, IGFN1, C5orf34, CUBN, CFAP69, GZMM, KLRD1, ZNF155, EVC, GUCY2C, OR5D14, GSTA5, ABCC2, CFAP299, AIP, GMPPB, LIPI, MFHAS1, CYP4F12, TRIM51, TVP23B, BIRC6, FNIP1, ANKRD24, PLXND1, AGA, TTC39B, ARMCX4, PLIN4, OR14A16, LYPLAL1, NAT10, SLC67A1, OR4X1, APOBR, AFF3, CFAP221, SYNE4, DNAI4, PRMT3, ZNF665, MAGEA10, DYNC2I2, LCP1, ALDH3B2, PPFIBP2, WDFY4, C14orf39, C4orf36, OR8H3, IMPACT, CRYBG1, RUSC2, HPS4, ZNF347, ZNF675, ZNF469, CRAT, KIAA0586, SYNE1, EFCAB5, TMPRSS12, SEC14L1, PCNT, TMEM176A, GALC, ECE2, SYDE2, TNRC18, PRMT2IP, LTBP1, FAM81B, EBLN1, ZNF668, NRP1, C1orf167, MUC17, POLQ, SCN10A, MMRN2, FREM3, A2M, EXO1, MEGF11, PTPRN2, ASAH1, SFSWAP, IL17RC, MINDY1, SH3BGR, WHRN, HIVEP1, OR7C1, SORBS1, ZG16, CDH13, RTTN, PRX, GCC2, COL3A1, TASOR2, CHD1L, SACK1H, PGLYRP4, MEAK7, ITPRID1, SIGIRR, FARSB, FAM91A1, ITGAV, LRCH1, CACNA1C, GEN1, ZFP62, BOD1L1, LILRB2, ALS2, LUZP1, ACIN1, FREM2, HEATR5A, PLA2G4A, FPR1, BANK1, HSPG2, GC, PSME2, TRAPPC8, SDHD, MDN1, AMH, LCA5, CRELD1, IFT88, F2RL1, ZNF221, ERICH3, CSNK2A3, PCLO, CFHR4, ACY3, SAA4, TEK, APOB, CALCRL, ATP8B1, ADGRG6, UTP20, STK11IP, MAF1, STX2, UNC13A, KAT14, ZNF318, ENPEP, FAM167A, PRAMEF1, TAF1B, HEXA, HSP90AA1, GZMA, MCPH1, CLCN1, EHBP1L1, ATM, FUT3, DNAH9, PDE6B, BCL2L15, CALCA, PATL2, NLRC5, PKHD1, OR6C4, KRTAP4-1, NLRP11, PIGP, DMKN, ZBP1, PCK2, F5, VNN2, ADAM32, PPFIA4, EEPD1, DSTYK, SLC25A52, SYTL4, RAB11FIP1, ANKS1A, BRWD1, ZNF33B, CDCP1, ADH6, CERS3, NR1D2, CHEK1, ANO9, FBP1, BRCA2, HCLS1, USP45, SPTBN5, CCDC107, KHNYN, RNF175, CYP2A6, MYO5B, GLB1, CELA3A, PNLIPRP3, ATP2C2, SPMIP2, KRT10, GPR156, CCDC170, PYY, CEP131, LMNTD2, MALRD1, HTR2A, NOX4, EPN2, OR10Q1, KLK4, LYAR, HEPHL1, NADSYN1, METTL25, LGALS16, TMEM81, CD5, ASB16, CLCN3, HELZ, GLYR1, EIF2AK4, MAP7D3, NID2, WDR55, MSX2, PPP1R15B, FAM184B, CATSPERH, FAM186A, LIPC, SDR39U1, TRMT9B, IQGAP3, TTC21B, IQGAP2, DRC1, PTPN22, SLC26A2, KANK4, MARK3, CNDP1, TNFSF14, OR2D2, ADAM15, COQ3, SLC35G6, NAT2, IQCH, BANF2, MYG1, ZNF143, KIAA1614, MYOZ3, NLRP5, ABHD1, OR2Y1, TAS2R8, NSUN7, GLYAT, KPNA1, C7orf57, OR1L6, DUOXA2, FAT4, ECEL1, EXD1, WASHC4, AKAP8L, WDR91, FBXL13, CFAP44, DBX2, TRIM36, GPLD1, DTL, SYT11, DCP2, XIRP1, CPA3, A1BG, GUCY2F, OR11L1, OR1Q1, METTL22, CCDC154, MORC1, ESPL1, ITGB3BP, NUDT22, ASNSD1, GTSE1, BMP3, HSD17B11, CGNL1, MTMR7, PSG11, SH3RF2, PIM3, C19orf81, USP24, LRP1, OR10V1, ZNF440, CDH5, ZSCAN20, QSER1, CCDC198, MMP27, NEFM, SLC22A24, ZBTB40, CCDC178, USP2, TAS2R10, TMPRSS7, DNTT, UPK3B, TMEM182, PAN2, PCSK9, TRDN, NAV3, MYH7B, C10orf120, FAT2, ACP6, HKDC1, KATNIP, SPECC1L, PTGDR2, NETO1, MRGPRX3, PRAMEF12, HSF5, DKK3, ZNF681, NUP205, ZNF133, SLCO3A1, CD163L1, CENPC, ERCC5, TCIM, TNFRSF10A, COL4A3, SULT1A2, ABCA9, ZSCAN2, ZNF519, CLEC12B, ATP7A, MYOT, PROP1, WDR87, OR52L1, LAMA4, TTN, CCDC102B, GPR19, SALL1, TMPRSS11B, RYR3, CLEC1B, PEAR1, RNF149, SUMF2, DNAH6, CCDC66, MAP3K4, PLXNB2, KCNJ5, ARMC9, FAM180B, VBP1, TAS2R31, TC2N, PNN, ANKAR, CYP8B1, APBB2, KMT5B, WDR76, TJP2, DUSP5, KLRC1, CNPPD1, ZNF623, PHRF1, SFI1, EML4, SVIL, LRRC8C, PDCD4, NWD1, ITIH2, COG3, CKAP2L, SORL1, CCNA2, ANO10, OR5F1, TRIM42, METTL4, DENND2A, TPD52L3, CLCN6, TBC1D32, NUCB2, PZP, AAK1, NMUR2, IYD, SLC9B1, MUC4, CKAP2, KRT13, AKAP9, USP37, SORCS2, ABCA13, CEP55, MCF2L2, HOXA4, ARAP2, DPF3, THEM5, C1orf174, FRMD4B, INTS2, TRMT5, TMPRSS4, PIKFYVE, PRG3, RMDN2, HFM1, ASXL3, SLCO2B1, SEMA6A, PATJ, TLR5, COL6A5, PRR4, CTSW, SLC12A3, OR5T2, ZCCHC4, MUC16, UGT8, RFX7, TKFC, HECTD1, FBXO47, ABCC6, IRAG1, PKD2L2, C8orf74, SLC10A2, ADGRV1, MAST2, UMODL1, EEF2K, RNF40, PSMG4, RNF213, WDR25, SSC5D, SLC41A3, CAP1, TAS2R42, KIAA0319, SBK2, MPP4, TACC2, OTOP3, ADARB1, OR5B12, LAMA3, MS4A13, SETD7, OR2C3, PDE11A, GOLGA1, RAPGEF3, PRG2, PAGE3, EFCAB6, CALHM1, MOCOS, ASH1L, OR52A1, TBCK, CEP126, CLCA1, HTATIP2, IREB2, SYCE1L, DCC, C8B, PDCD1LG2, IFNK, C10orf71, DPP10, CELSR1, SPOUT1, DSG4, TRPM1, MYBPHL, PRSS35, OR13H1, ZMAT1, RIT1, SOWAHA, MASP2, SCN4A, AIRIM, TCHH, TMEM225, CFAP107, WNK1, NUP153, SRP14, MYEF2, GALR1, MRGPRX4, EXD3, UNC13C, TBXAS1, LSS, KLHDC7A, PCDHGB3, ASXL1, SNX19, AVIL, PCNX3, KRT15, ASPM, METTL25B, SHOC1, PHIP, SENP8, ZNF529, MGAM2, MTUS1, PRRT3, BTLA, WDSUB1, MYO18B, CCDC136, ABCG8, PPM1J, GRIP1, MPP7, REP15, SOHLH1, R3HCC1L, ABI3, FAT1, ENTPD6, JAKMIP3, SMC5, UBC, NLRP14, C8G, OPTN, NES, KLHL5, OR52W1, PRIMPOL, DNPEP, MYO3B, CHAT, MIA3, ZFYVE19, BCO2, C1orf141, EPHA1, SLFN11, OR10J1, CEP295, CNGB3, PPP1R1A, TIAM2, METTL2B, NAALADL2, F13B, DIDO1, KDM3B, TLR6, SLIT3, RIF1, ATP11C, CRYBB3, WDR17, HEMK2, CCDC148, TSHB, CFAP99, PCDHGA1, COL17A1, NT5DC4, DOK3, ATRNL1, FBN1, DOCK1, SHF, CFI, RB1CC1, CACHD1, SLC12A8, SPRYD4, EFEMP2, HDLBP, MCM4, ARSD, COL4A1, CLASRP, CLIP2, RHOD, ADH4, TIMD4, MRPL39, DCHS2, CLHC1, CFAP91, WDR72, TCF4, PARP3, GPRIN2, ZNF404, CDK7, CCDC88B, FAM149A, DDC, NBEAL1, RWDD3, FN1, SMR3A, ABCA6, SLC11A2, TPTE2, ALG10B, PARP4, DBT, HIVEP3, SHISA9, GPRIN1, GSTZ1, SCUBE2, OR8H2, NUTM1, NISCH, CR2, C8orf48, AKR1B10, DMD, PNPLA7, CNST, AGBL3, FYCO1, CUL7, PTCHD3, KRTAP4-2, OR4C13, TIPIN, ZNF138, CCDC157, BBS2, PPFIBP1, OR14I1, NUGGC, CR1, OR5D18, APOL3, POLR2E, MYOM3, KDM4B, HOXA7, NEMF, OR4L1, PRC1, TAB3, DYNC2I1, ZNF365, PVR, PDLIM5, ARHGEF10L, TAF7L, ALDH1B1, CHL1, RGS16, OR2B11, MGAM, C11orf68, LY96, PIN4, DDX60L, ZBED11, KIF3C, ADAMTS19, DSG3, TMCC1, SIRPB2, CDCP2, SLC25A45, SLC12A1, EDA2R, CD27, ABCA12, SPTA1, ECHDC3, MAGEC3, LRRK2, ANKRD26, TECTA, PPHLN1, CELA2B, HRNR, IFIT2, ARHGAP29, EIF4G1, STEAP2, SUSD5, MTUS2, TRMT13, KICS2, ADAM28, MMS19, CILP, MIPEP, MPHOSPH6, SIK1, MFN1, FOCAD, TNFRSF10B, PPP1R3A, EVI5, ANKRD6, CDC20B, XG, VWF, PDE1C, OVCH2, APOL2, SRRD, SLC30A9, C1orf105, DNAH7, ZBED4, NEIL3, SLC18A3, EXPH5, WDR62, CPXM2, C11orf16, MYLK, GPAM, MPP2, ATAD2B, MBD3L1, DTHD1, MTF2, TRAF3IP3, SMC1B, AMOTL2, AARS2, MYO5A, USE1, ETFDH, OR6C65, DLK1, FBN3, C2orf80, IL20RA, MLH3, ACAD11, HADH
Column: DataSheet1.xlsx-Table_S10_nsSNP_non-ref_com-Unnamed_12
Caption: Click here for additional data file

Paper: PMC9309552 (part 1 of 2)
